Gene lists read by software from the paper's tables and supplementary files (Rummagene). Names were converted to human gene symbols, whatever the organism studied; row order is not kept.

Genes (157): ABCC9, ABCG2, ACTA1, ACTA2, ADAMTS4, ADIPOQ, AEBP1, APOE, ARG1, ASS1, ATP1A2, ATP2A2, AXL, BATF3, BCL11A, BGN, BMX, BNC1, C1R, C3, CCN4, CD96, CDH5, CEBPB, CFI, CIDEC, CILP, CKAP4, COL1A1, COL1A2, COL3A1, COL5A1, COLEC12, COX6A2, CPNE5, CSF3R, CSPG4, CTHRC1, CTLA4, CXCL2, CXCR5, DCN, DDR2, DKK3, DLK1, DLL4, EGFL7, ENG, EOMES, EPB41L2, EPHB4, F13A1, FABP4, FAP, FBN1, FLT4, FMNL3, FN1, GNLY, GPM6B, GPNMB, HDAC9, HEXIM1, HEY2, HLA-B, ICAM2, ID1, IGF1, IGFBP5, IGLL5, IRF8, ISL1, ITGB1, ITGBL1, JUNB, KCNJ8, KIT, KLRG1, LGALS3, LTB, LUM, LYZ, MARCHF1, MB, MCAM, MEOX1, MILR1, MKI67, MRC1, MS4A1, MUTYH, MYBPC3, MYOCD, MYOZ2, NCAM2, NKG7, NOX4, NPPA, NPPB, NPR3, NPY, NR2F2, NTM, OSM, OSR1, PAFAH1B1, PCDH7, PDGFRB, PDPN, PECAM1, PFN1, PITX2, PKD2, PLIN5, PLN, PLVAP, PML, POSTN, PRF1, PROX1, RBPJ, RGS5, RPL9, RPS12, RUNX2, RYR2, S100A1, SELENOP, SERPING1, SFRP2, SKAP1, SLC11A1, SMOC2, SMYD2, SNAI2, SPARC, SPTA1, TAGLN, TCF21, TGFB1, TIE1, TIMD4, TIMP1, TLX2, TNC, TNF, TOP2A, TPSB2, TPT1, TRAT1, TRHDE, TSC22D3, TTN, VIM, VWF, WIF1, WT1
Column: Table_1.XLSX-Tabelle1-Supplementary_Table_4_Non-standard_abbreviations
Caption: Click here for additional data file

Paper: PMC9081371
